Paper: PMC4261016
Gene lists read by software from the paper's tables and supplementary files (Rummagene). Names were converted to human gene symbols, whatever the organism studied; row order is not kept.

Column: v1.xml-Table_1-Gene_Name
Genes (10): PRDX2 BAZ1B DNMT3B HDAC8 PHF8 CHD7 HDAC3 HDAC4 DNMT3A HDAC1
